Gene lists read by software from the paper's tables and supplementary files (Rummagene). Names were converted to human gene symbols, whatever the organism studied; row order is not kept.

Genes (11): ALOX5, BCL2, CD40, CDK13, CHD8, MYD88, NFKB1, NSUN6, PHYH, REL, TP53
Column: Table2.DOCX-0-Cluster_1
Caption: each of cluster 3 and 4, and 5 transcripts in cluster 5 (Supplementary Table **2A**)  Click here for additional data file

Genes (10): CD274, CD53, HHEX, IKZF1, RHOH, SAMSN1, TBX21, TTK, TYMS, VIM
Column: Table2.DOCX-0-Cluster_2
Caption: each of cluster 3 and 4, and 5 transcripts in cluster 5 (Supplementary Table **2A**)  Click here for additional data file

Genes (6): CD247, IFNG, NCR1, PDGFB, STAT1, STAT4
Column: Table2.DOCX-0-Cluster_3
Caption: each of cluster 3 and 4, and 5 transcripts in cluster 5 (Supplementary Table **2A**)  Click here for additional data file

Genes (6): IL1B, PTGS2, SOCS3, SRGN, TLR4, TNFRSF1B
Column: Table2.DOCX-0-Cluster_4
Caption: each of cluster 3 and 4, and 5 transcripts in cluster 5 (Supplementary Table **2A**)  Click here for additional data file

Genes (5): CXCL13, IL10, IL17A, IL21, MMP12
Column: Table2.DOCX-0-Cluster_5
Caption: each of cluster 3 and 4, and 5 transcripts in cluster 5 (Supplementary Table **2A**)  Click here for additional data file

Genes (28): ACTA2, ALOX5, CCN2, CD53, CDC25C, CDH2, CSF3, FOXP3, IFNG, IKZF1, IL10, IL12B, IL17A, IL21, IL6, MMP7, MUC7, MZB1, NCAM1, NCR1, PDGFB, S100A4, S100A7, SERPINB3, SOCS1, STAT4, TBX21, TYMS
Column: fcimb-07-00406.nxml--C_trachomatis
Caption: were over-represented in each relative to the background (83 targets) are listed in Table **6**  Lasso logistic regression of gene expression by infection, active disease (in only uninfected individuals) and scarring statusIL33CXCL5IDO1CCL2MUC5ACIL21MMP9TLR2PDGFBCD40CDH2IL10SERPINB3NCR1TTKBCL2SOCS3FOXP3CCL18CTGF2COMMD6SAMSN1CD247Immunoregulatory interactions between a Lymphoid and a non-Lymphoid cell [211:3/4]Signaling events mediated by PTP1B [53:3/4]

Genes (16): CXCL5, FOXP3, HHEX, IDO1, IFNG, IL21, MMP7, MMP9, MYD88, NCAM1, RHOH, S100A4, SPARCL1, TNFRSF1A, TNFRSF1B, VIM
Column: fcimb-07-00406.nxml--Active_trachoma_uninfected_only

Genes (22): BCL2, CCL18, CCL2, CD247, CD40, CDH2, COMMD6, CXCL5, FOXP3, IDO1, IL10, IL21, IL33, MMP9, MUC5AC, NCR1, PDGFB, SAMSN1, SERPINB3, SOCS3, TLR2, TTK
Column: fcimb-07-00406.nxml--Scarring

Paper: PMC5605569
